Paper: PMC8497829
Source: Rummagene, which extracts columns of genes from supplementary tables. Genes are given as human symbols even where the study used another organism, and not in the table's order.

Column: Table2.XLSX-Luminial-A-Supplementary_table_S2_Univariable_Cox_analysis_result_for_splicing_factors_in_four_BRCA_subtype_Luminal-A; Table2.XLSX-Luminial-B-Supplementary_table_S2_Univariable_Cox_analysis_result_for_splicing_factors_in_four_BRCA_subtype_Luminal-B; Table2.XLSX-Her-2-Supplementary_table_S2_Univariable_Cox_analysis_result_for_splicing_factors_in_four_BRCA_subtype_Her-2; Table2.XLSX-Basal-like-Supplementary_table_S2_Univariable_Cox_analysis_result_for_splicing_factors_in_four_BRCA_subtype_Basal-like
Caption: Click here for additional data file
Genes (393): ACIN1 AGGF1 ALYREF AQR ARGLU1 BAG2 BCAS1 BCAS2 BUB3 BUD13 BUD31 C1QBP C9orf78 CACTIN CCAR1 CCAR2 CCDC12 CD2BP2 CDC40 CDC5L CDK10 CDK11A CDK12 CELF1 CELF2 CELF3 CELF4 CELF5 CELF6 CFAP20 CHERP CIRBP CLASRP CLK1 CLK2 CLK3 CLK4 CLNS1A CPSF6 CRNKL1 CSN3 CTNNBL1 CWC15 CWC22 CWC25 CWC27 DDX1 DDX17 DDX18 DDX19A DDX19B DDX20 DDX21 DDX23 DDX27 DDX39A DDX39B DDX3X DDX3Y DDX41 DDX42 DDX46 DDX5 DDX50 DDX6 DHX15 DHX16 DHX30 DHX34 DHX35 DHX36 DHX38 DHX40 DHX57 DHX8 DHX9 DNAJC6 DNAJC8 EEF1A1 EFTUD2 EIF2S2 EIF3A EIF4A3 ELAVL1 ELAVL2 ELAVL3 ELAVL4 ESS2 FAM32A FAM50A FAM50B FMR1 FRA10AC1 FRG1 FUBP1 FUBP3 FUS GEMIN2 GEMIN5 GPATCH1 GPATCH11 GPATCH3 GPATCH8 GPKOW GRSF1 HNRNPA0 HNRNPA1 HNRNPA2B1 HNRNPA3 HNRNPAB HNRNPC HNRNPCL1 HNRNPD HNRNPDL HNRNPF HNRNPH1 HNRNPH2 HNRNPH3 HNRNPK HNRNPL HNRNPLL HNRNPM HNRNPR HNRNPU HNRNPUL1 HNRNPUL2 HSPA1A HSPA1B HSPA5 HSPA8 HSPB1 HTATSF1 IGF2BP3 IK ILF2 ILF3 INTS1 INTS3 INTS4 INTS5 INTS6 INTS7 ISY1 JUP KHDRBS1 KHDRBS3 KHSRP KIN LENG1 LSM1 LSM10 LSM2 LSM3 LSM4 LSM5 LSM6 LSM7 LSM8 LUC7L LUC7L2 LUC7L3 MAGOH MATR3 MBNL1 MBNL2 MBNL3 MFAP1 MFSD11 MOV10 MSI1 MSI2 MTREX MYEF2 NAA38 NCBP1 NCBP2 NCBP3 NELFE NKAP NONO NOSIP NOVA1 NOVA2 NRIP2 NSRP1 NUDT21 NUMA1 PABPC1 PAXBP1 PCBP1 PCBP2 PCBP3 PCBP4 PDCD7 PHF5A PLRG1 PNN PPIE PPIG PPIH PPIL1 PPIL2 PPIL3 PPIL4 PPM1G PPP1CA PPP1R8 PPWD1 PQBP1 PRCC PRMT5 PRP4K PRPF18 PRPF19 PRPF3 PRPF31 PRPF38A PRPF38B PRPF39 PRPF4 PRPF40A PRPF40B PRPF6 PRPF8 PSEN1 PSIP1 PTBP1 PTBP2 PTBP3 PUF60 QKI RALY RALYL RAVER1 RAVER2 RBBP6 RBFOX2 RBM10 RBM14 RBM15 RBM15B RBM17 RBM22 RBM23 RBM25 RBM26 RBM27 RBM3 RBM39 RBM4 RBM42 RBM45 RBM47 RBM4B RBM5 RBM7 RBM8A RBMS1 RBMX RBMX2 RBMXL1 RBMXL2 RNF113A RNF20 RNF213 RNF34 RNF40 RNPC3 RNPS1 SAP18 SAP30BP SART1 SDE2 SEC31B SF1 SF3A1 SF3A2 SF3A3 SF3B1 SF3B2 SF3B3 SF3B4 SF3B5 SF3B6 SFPQ SLU7 SMN1 SMNDC1 SMU1 SNIP1 SNRNP200 SNRNP25 SNRNP27 SNRNP35 SNRNP40 SNRNP48 SNRNP70 SNRPA SNRPA1 SNRPB SNRPB2 SNRPC SNRPD1 SNRPD2 SNRPD3 SNRPE SNRPF SNRPG SNRPN SNU13 SNURF SNW1 SPEN SREK1 SRPK1 SRPK2 SRPK3 SRRM1 SRRM2 SRRT SRSF1 SRSF10 SRSF11 SRSF12 SRSF2 SRSF3 SRSF4 SRSF5 SRSF6 SRSF7 SRSF8 SRSF9 SSB STEEP1 SUGP1 SYF2 SYNCRIP TAF15 TCERG1 TFIP11 THOC1 THOC2 THOC3 THOC5 THOC6 THOC7 THRAP3 TIA1 TIAL1 TNPO1 TOE1 TOP1MT TOPORS TRA2A TRA2B TRIM24 TRIR TTC14 TXNL4A U2AF1 U2AF1L4 U2AF2 U2SURP UBL5 USP39 VIRMA WBP11 WBP4 WDR77 WDR83 WTAP XAB2 YBX1 YBX3 YJU2B ZBTB35 ZC3H11A ZC3H13 ZC3H18 ZC3H4 ZC3HAV1 ZCCHC10 ZCCHC8 ZCRB1 ZFR ZMAT2 ZMAT5 ZMYM3 ZNF207 ZNF326 ZNF346 ZNF830 ZRSR2

Column: Table6.XLSX-Sheet1-Supplementary_Table_S6_The_P-values_for_the_correlation_analysis_of_the_selected_splicing_factors
Caption: Click here for additional data file
Genes (12): ACIN1 LSM3 NCBP2 NKAP PAXBP1 PNN PUF60 RBM15B SNRNP200 SNU13 SRPK3 SRSF8
